Paper: PMC9861497
Gene lists read by software from the paper's tables and supplementary files (Rummagene). Names were converted to human gene symbols, whatever the organism studied; row order is not kept.

Column: jpm-13-00135.nxml--Gene
Caption: SW620 cells compared to SW480 cells, whereas U2AF1L4 was significantly downregulated (fold change 0.47; **Table 3**)  RNA-Seq analysis of fold changes in splicing factor genes between metastatic (SW620) and primary (SW480) colorectal cancer cell lines. (Values are normalized FPKM values from RNA-Seq analyses.)SF3B1U2Af1U2AF1L4SRSF2RBM10FUBP1SRPK1
Genes (6): FUBP1 RBM10 SF3B1 SRPK1 SRSF2 U2AF1L4
